Paper: PMC11823596
Source: Rummagene, which extracts columns of genes from supplementary tables. Genes are given as human symbols even where the study used another organism, and not in the table's order.

Column: ma4c02128.nxml-Table_1-formulation
Genes (6): FKBPL, DXO, PRRT1, CSPG4, GPSM3, EGFL8
